Paper: PMC11549091
Source: Rummagene, which extracts columns of genes from supplementary tables. Genes are given as human symbols even where the study used another organism, and not in the table's order.

Column: 41467_2024_53908_MOESM1_ESM.pdf-10-CCL2
Genes (6): CCL5 CCL8 CCL7 CCL4 CCL13 CCL3

Column: 41467_2024_53908_MOESM1_ESM.pdf-10-IL1A
Genes (5): IL4 IL1B IL2 IL7 IL3

Column: 41467_2024_53908_MOESM1_ESM.pdf-11-ARG2
Genes (7): CD86 CD70 CD276 CD274 CTLA4 IDO1 CD80

Column: 41467_2024_53908_MOESM1_ESM.pdf-11-CCL19
Genes (6): CCL22 CCL25 CCL26 CCL23 CCL24 CCL21

Column: 41467_2024_53908_MOESM1_ESM.pdf-11-Unnamed_1
Genes (7): COL21A1 COL24A1 COL27A1 COL25A1 COL22A1 COL23A1 COL26A1

Column: 41467_2024_53908_MOESM1_ESM.pdf-12-NODAL_NOS1
Genes (6): TDO2 TGFB2 NOS2 TGFB1 NOS3 PDCD1LG2

Column: 41467_2024_53908_MOESM1_ESM.pdf-12-CXCL5CXCL6
Genes (7): CXCL14 CXCL13 CXCL9 CXCL12 CXCL8 CXCL10 CXCL11

Column: 41467_2024_53908_MOESM1_ESM.pdf-12-LAMB1
Genes (6): LAMB3 LAMC1 LAMC2 LAMB4 LAMC3 LAMB2

Column: 41467_2024_53908_MOESM1_ESM.pdf-17-IDO2_LaminIiLn10IL4_s
Genes (8): PDCD1LG2 TNFSF9 TDO2 NOS3 TGFB2 TGFB3 TNFRSF4 TNF

Column: 41467_2024_53908_MOESM1_ESM.pdf-17-CCL14COCCL19_other_ECM_proteins
Genes (14): CXCL9 CCL28 CXCL14 CXCL1 PF4 CXCL16 CXCL12 CXCL13 CX3CL1 PPBP CXCL8 CCL24 CXCL3 CXCL6

Column: 41467_2024_53908_MOESM1_ESM.pdf-17-IL10_IL11_IL13
Genes (17): IL37 CSF3 TGFB2 ARG2 IL15 IL32 IL22 IL24 IL21 IL26 IL33 IL25 IL34 CSF2 IL20 IL27 ARG1

Column: 41467_2024_53908_MOESM1_ESM.pdf-17-MMP12_MMP13_MMP14
Genes (17): CCL5 CCL3 MMP24 CCL15 MMP25 MMP20 MMP28 CCL13 CCL19 CCL7 CCL2 MMP16 CCL1 CCL16 CCL18 CCL17 MMP27

Column: 41467_2024_53908_MOESM1_ESM.pdf-17-COL5A1
Genes (19): COL5A2 COL20A1 COL8A2 COL17A1 COL6A6 COL6A5 COL18A1 COL19A1 COL15A1 COL12A1 COL6A3 COL9A3 COL10A1 COL7A1 COL5A3 COL16A1 COL8A1 COL9A1 COL9A2

Column: 41467_2024_53908_MOESM1_ESM.pdf-18-ARG2
Genes (13): LAG3 LEFTY2 IDO2 CD276 CD86 CD274 CTLA4 CD70 IL4 CD80 IDO1 IL10 LGALS9

Column: 41467_2024_53908_MOESM1_ESM.pdf-18-CCL19
Genes (13): CXCL3 CCL21 CCL23 CCL25 CCL28 CCL20 PF4 CCL26 CCL27 CCL22 CCL24 CXCL1 CXCL2

Column: 41467_2024_53908_MOESM1_ESM.pdf-19-Unnamed_15
Genes (14): CXCL13 CX3CL1 HLA-DOB XCL1 CXCL17 XCL2 HLA-DMB CXCL16 CXCL11 CXCL12 HLA-DRA CXCL14 HLA-DMA HLA-DOA

Column: 41467_2024_53908_MOESM1_ESM.pdf-19-Unnamed_16
Genes (11): ELN NID1 FN1 OMD HAS3 LAMC3 LAMC1 PRELP LUM FMOD OGN

Column: 41467_2024_53908_MOESM1_ESM.pdf-28-COL1A1
Genes (11): LUM RGS5 COXFA4L2 HIGD1B COL1A2 HOPX COL3A1 ARHGDIB TNC KCNJ8 MASP1

Column: 41467_2024_53908_MOESM1_ESM.pdf-28-WARS
Genes (8): LUM COL1A2 MASP1 MRPS6 IL6 RGS5 TNC COL3A1

Column: 41467_2024_53908_MOESM4_ESM.xlsx-Figure_3-Unnamed_7
Genes (1173): MASP1 VIT PAM RPLP0 BHLHE40 FXYD1 CHI3L1 IGSF10 YIF1A FADS3 FGFR1 MMP3 HAPLN3 RGS3 AXIN2 TIMP1 RPS12 GREM2 SGCG ANGPTL1 SEMA3C AHR FBLN2 ESAM NFATC4 RPSA PFKFB3 HIBADH GALNT16 B2M COX7C ANPEP DSTN CCBE1 RPS17 GPNMB SERF2 IL15RA ABCC9 CAMK2G LMOD1 N4BP2L2 CSRP1 PDE3A HAS2 NR4A1 AXL TGFB1I1 H3-3B TSKU COXFA4L2 ISLR LRRC15 HSPA1A PPIB S100A10 ARPC5 NNMT TWIST2 TGM2 TMED9 NTF3 COL7A1 PTMA ZFYVE21 HOPX IGFBP6 RPL6 ITGB5 LAPTM4A ZNF410 MTHFD2 S100A11 NR4A2 TSPAN4 LDB3 CFH NINJ1 COTL1 P4HA2 CENPT VASN LGMN PLAUR PSMC2 VCL SPON1 EAPP MDK SNAI1 SH2D3C CD248 SEPTIN4 LIMK2 MRPL18 FHL5 PNMA1 LDHB SRSF3 OLFML2B FGL2 RBM4 YWHAQ APOLD1 STEAP4 SURF4 IGF2 PRDM1 CCN5 COL5A2 PIM2 IGF1 CTHRC1 IFI27 PPP1R15A SRSF7 G0S2 SAMHD1 FMO1 RCN1 ARHGAP17 ANGPTL4 PTK2 IL33 TNC FOS HMGN3 TENT5A SGCE APOL2 COL6A5 PRCP CRISPLD2 NDRG1 ZC3H12A PSMB9 NSMCE4A DHRS7 HTRA1 NFIL3 CKB CAB39L BPGM RPL23 LTBP1 PTGES APCDD1 MOXD1 ARHGDIB ARRDC2 RPS15A TUBA1C ADRA2A FBLN5 ALDH2 FAS CCNL2 MYOM1 NQO2 INTS10 KCNMB1 SPEG ANXA1 RPL37 COL12A1 SLC1A3 NRIP2 CALM2 CRYAB OAT RPL29 MRGPRF ENPP2 KLF10 PCOLCE2 SRSF2 DCN GLT8D1 HSPA5 NPY1R NOTCH3 SMIM3 IP6K2 TNFSF10 CHN1 ARHGEF7 APOL1 DUSP14 TPM1 FST OGT HSPA2 CTSH CPE TGFB3 ISM1 SUSD2 HSPA9 TMEM35B CAPG GADD45G TPPP3 MYH11 CNOT2 ISG20 AGTR1 LUC7L CTSL ATP6V1B2 COL11A1 SNAI2 FDFT1 MMP19 KCNA5 GABARAPL1 COL3A1 MME HLA-A PPP1CB CLU MGST2 RAB31 PNKD ARRDC3 TAGLN RAMP1 MEF2C NTM CD151 BGN CLDN11 MAGED1 DKK3 DDX3X CLMN KDELR3 PDHB HMGB2 ETS2 LUC7L3 CILP RECK SYBU ECM2 SORT1 IGFBP2 TNFRSF19 RBPMS2 SLC22A4 SKIC8 LIMS2 OSBPL9 EBF1 TSC22D3 PDE4B LAMA4 ZBTB16 CD9 LSP1 PDLIM4 NFKBIZ CD34 GPM6B APEX1 F13A1 SLC43A3 PICALM EGFL6 CREG1 RGCC CTSO LAP3 ABCA9 NIT2 PLA2G2A WSB1 EIF4A2 CCNL1 SELENOW ADAP2 TDO2 ID2 COL1A1 ACTN1 LAMB1 TRPC6 THY1 TPM2 MGST1 SLC39A14 STAT1 IL32 HIGD1B CCN4 PRKRA C3 GUCY1B1 IER3 NR2F2 COL15A1 FAM13C TNFAIP6 OLFML3 COL4A1 C1QTNF6 MGST3 S100A4 ADAM33 ECM1 CHRDL1 AMOTL2 HRH2 DDIT4 FTL ATP5PO PRPH CEBPD RPS8 CXCL8 EHD2 IL16 TAP1 GGT5 SFT2D1 PLS3 LEPR CPXM2 MMP2 CAT NTN4 TNFAIP3 MMP1 MX1 SERTAD1 MYL9 TSPAN31 IFIT3 CD44 GALNT15 PTGDS GSTM5 DHRS3 IGFBP3 GPX3 DDAH2 PHLDB2 KLF2 RUNX2 TACC1 SYNGR2 TMEM51 C1orf54 COL4A2 RPL3 EMP1 SPARCL1 QPCT USP2 ALDH9A1 ACTG1 EGR1 ELOVL1 KLF4 MXRA5 VAT1 CD74 SUCLG1 NDUFS2 SRI TSC22D1 FRMD6 MGP NPNT TRIP6 RPL37A TXNIP STC1 SERPINE2 LGALS3BP JKAMP PRNP MFAP2 NID1 RAMP2 GLIPR1 MMADHC AHSA1 HSPB2 MAP1B PDGFA MXRA8 CALD1 IL6 ARPC1A ADD3 MT1M TBC1D1 CPXM1 PPIC APMAP ANGPT2 RPS27A NAA20 CXCL12 RPL5 RBM5 SPARC ANXA5 LAMC3 EFEMP1 MYO1B SUSD5 RPL34 COLEC12 F10 ZFP36L1 EIF3L CDH11 MFAP5 VIM DPT DMPK A2M RRAD SERPINI1 PPL VCAM1 PLOD1 TAPBP PSMC4 PLAT MT1X COL18A1 OMD PRXL2A ID3 CD63 HSPA1B DUSP1 ATP1B2 ARL6IP5 GJA4 TBX3 CYGB STAT2 SBDS NKD2 RAI14 KCNJ8 PCBP1 ATXN7L3B UBC HERPUD1 CCDC12 RPL35 CRABP1 MCL1 TFPI YIPF3 LTBP4 HNRNPDL PUF60 PRELID1 SH3BGRL3 TGIF1 CTSK SAT1 DDIT3 HLA-E S1PR2 MATN2 PAPSS1 WARS1 ARHGEF17 LY6E SERPING1 CCT7 PDPN PKM RPS14 HNRNPF OGN AMIGO2 ATP5F1E ACTR10 LGI4 ITM2A RPL15 PDGFRA HADH SRRM2 TMEM165 RSRP1 RPL13 AKR1B1 CPZ SNX17 TMT1A ABLIM1 ADAMTS1 CFAP20 GLT8D2 PIAS1 SLC2A3 OAZ2 PCOLCE ECRG4 RPS6 MAMDC2 HIF1A NUMA1 PPP1R12A MRPL32 IL10RB FKBP11 CCL2 MSRB3 COL23A1 RPL41 MAP3K20 TSPAN15 BOC PSMB10 FMOD DEPP1 SOD2 SPSB3 CD68 HSPB1 SLC38A2 LDHA REEP1 AQP1 PNN ARID5B RCAN2 SPRY1 RAB13 PDE5A SMOC2 CTSC FBLIM1 PLTP DDX17 COX7A2 EIF4A3 GGTA1 COL6A2 MRFAP1L1 MVP TPBG DDX5 UAP1 NRN1 FNBP4 PLK2 EPS8 NIBAN1 F2RL2 RAB1A RPS20 EEF1G LRP10 TPI1 IFI35 HCK PARM1 GREM1 SRPX RPL27A NPC2 RCN3 PSMB8 LMNA CASP4 CCT3 C1R TNFAIP2 ADM MGLL ARHGAP1 CAV1 SLC29A1 LOX CYBA CNN1 GUCY1A1 HSD17B11 PLPP3 CCS MOCS1 SLAMF8 SDCBP CPQ MYH9 SLC3A2 ATF3 BATF2 F2R REM1 ADISSP MMP10 C2 ZFAND6 GLUL LSAMP GDF10 AOPEP EMC7 ANKRD10 C6orf62 FKBP10 LOXL2 GBP5 UBE2L6 TIMP3 RAB7A TMBIM6 RBPMS GNAI1 EPAS1 GLDN PLN COX14 C1orf198 INPP4B SDC2 NXF1 HSF1 KCNAB1 PRELP ARGLU1 RPS11 TGFBI PHLDA1 CLK1 STING1 PHLDB1 EFEMP2 RGS16 CSRNP1 CD4 RGS2 DBN1 COL21A1 SOCS3 FHL1 SYNPO2 TNFRSF21 CLEC3B SERPINE1 GBP1 PTP4A3 STEAP2 MAF1 ADIRF RASL12 ACTN4 ANGPTL2 MAGEH1 SRPX2 SH3BGRL KDELR2 DEGS1 IFITM2 NTRK2 NCK2 GADD45A DES MBNL1 PRSS23 ABHD14A MYL3 PTBP2 VDAC3 FRZB THBS2 PPP1R14A CXCL14 HNRNPH1 AOX1 P3H1 HLA-B PRSS12 RPS18 BTG2 MT2A TRIM22 PARP14 MFGE8 OSR2 EGFLAM FOXS1 NDRG2 RBM6 ZFAND5 CD276 MAN1A1 ANGPT4 ANO6 FAU CHGB PGK1 GSN BCAM FILIP1L PLBD1 TM9SF2 COL6A3 RRAGA TAF7 RPL11 CXCL1 COPS3 CASQ2 PTGS1 DYNLT1 PDLIM3 ID4 PMP22 IL18BP CA12 CZIB METTL17 S100A13 SRSF5 ATP1A2 TOB1 IL24 SON MAPRE2 VSIR UNC50 S100A6 MARCHF7 EPSTI1 GBP2 RND3 NPTN GFPT2 UBA52 HLA-DRB1 IRF1 PDGFRL S100A16 CFL1 PLAC9 RPL27 PTK7 DDX47 SNCG PEBP1 FAM20A COL6A1 ITGBL1 COL16A1 RPL18 ITGA5 HSDL2 PHLDA2 AOC3 RPAIN SVEP1 FKBP5 FAP DIRAS3 SERPINH1 ANG ANO1 CYP27A1 CCDC80 GPRC5C TCIM GADD45B ITM2C LHFPL6 DNAJA1 CYP4B1 RNPC3 XBP1 CCDC102B MSC MT1E CALCOCO1 SLC26A6 RPS24 MCOLN3 PPIF CD59 SQSTM1 CNN2 DPYSL2 TMEM109 ADH1B TMEM119 GAPDH MFAP4 POSTN MYC PTGER2 RASL11A HSPB3 LAMA2 FABP4 CCT8 UBD PGRMC1 HAX1 IL11 TPT1 RPL31 GRHPR RPS9 SOD3 ACTA2 C12orf75 ENPEP COL14A1 FSTL1 ISG15 WDR1 MAP3K7CL SERPINF1 TNS1 SYTL2 INHBA PRPF3 COMMD3 SRSF6 IRAG1 PLSCR1 LITAF REEP5 NTRK3 CDH6 CSF1 PEMT VCAN STOM PREX2 SDF2 ACTB EFNA5 CD46 AHNAK DCTN6 SCAMP3 APBA2 CTSB SQOR CST3 ADAMTS2 RPS3 ABI3BP HES1 BMP1 ZFP36L2 KLF6 IFI6 ANK2 RASSF4 SLIT3 VMP1 TPM4 PSMB5 HSD11B1 RGS5 CRIM1 CSRP2 ITGA7 LTBP2 CES1 PNISR MCAM IER2 PI16 BRD2 RPL19 LPAR1 UACA FLNA FAM107A PID1 RIPOR3 IGFBP5 AKR1C1 DLC1 IRF9 TMEM43 RPL38 DNASE2 EDIL3 CAVIN1 HADHB PLAAT4 MYLK DNAJB1 CCDC3 LIMA1 ID1 RERG PLIN2 PPP1R12B TM9SF1 RPL28 RPL12 IFITM1 DCTN2 AKAP1 TMSB10 ACTG2 EMP3 WIF1 PLOD2 NFKBIA GPR20 CYB5A FHL2 PLPP1 SGK1 SBSPON HTRA3 HILPDA ITIH5 IFI30 GRAMD1A CCDC47 TCF4 SLC25A5 PDLIM7 FAM180A PLAU UPP1 SELENOP PGF LRP1 PSAP LDOC1 CYBRD1 CCN2 F3 FIBIN IDO1 MCUB MYDGF DIO2 CTSF SMOX TMEM176A TPST1 CAP2 IFITM3 IGFBP4 IL11RA FTH1 CRABP2 PLXDC1 RERGL TMSB4X EIF1B SPECC1 TGFBR3 RASD1 LTBR CD55 ACVR2A PDLIM1 ARHGAP15 RARRES2 RPL39 TAX1BP1 C1S MOB2 SNX9 JAG1 RNASE4 BMP4 TMEM98 TINAGL1 HEY2 APOD CAVIN3 TRAP1 GLA TNFRSF12A HLA-F SYPL1 IGFBP7 WNT11 MEDAG RHOB VPS25 CERCAM DKK2 WNT5A CRIP2 TNFRSF1A RPLP2 SELENOS EFHD1 TMEM179B ALDH1A1 ALDOA COL13A1 PDLIM5 CDKN1A CD82 SFRP2 GEM LUM CYBC1 ENO1 SDC1 CCN1 ELN SORBS2 PDE1A P4HB ITGA11 IFI16 ICAM1 CHMP1B JUN ZFP36 PDGFD TYMP MAT2A GSTO1 GAS1 TM2D3 GJC1 UQCRC2 METTL3 PSME2 HEXB SLC5A3 C11orf96 WIPI1 PRKAR1A OAS2 LGALS1 UBA2 MYADM PDGFRB THBS1 PODN SGCA DAB2 DBNL FBN1 COL1A2 TMEM45A SLC66A3 STMN1 RPL18A STEAP1 LBH CFD NELFE COX4I2 FMO3 SUN1 ISYNA1 PSMA3 MRPS6 PMEPA1 CNN3 MYL6 HSPB8 OLFML1 BICC1 IFNGR1 ITGA1 EIF1 SCARA5 PTGIS CTSD SULF1 PHC2 ABCA8 RFTN1 AUP1 RPL35A OSR1 MANBAL C1QTNF1 RPS4Y1 OXA1L EVA1A TMBIM1 COL5A1 RPL23A FNTA CXCL3 HCFC1R1 MUSTN1 AGTRAP CHIC2 ENG BST2 SELENBP1 TMEM208 RSPO1 GPSM2 ANXA2 ABCA6 NAMPT DBNDD2 MAFB TIMP2 RPL36 MT1A PAIP2 RDH11 OAS1 LGALS3 NFE2L2 ITPRIP PHGDH ARID5A RPS29 UCN2 AEBP1 FOSB RPLP1 PIAS3 YPEL5 SPHK1 CSNK1A1 SDC4 THYN1 PMAIP1 JUNB CNBP NPTX2 COXFA4 PDK4 CRIP1 SDHB GPC3 EDNRA TMEM176B GJA1 FXYD6 SLC16A3 FCGRT CD164 ADGRF5 ASPN PERP CAV2 ILK CDC123 HLA-C FXYD5 ZNF83 ACKR3 ANTXR1 HSP90AA1 FBLN1 ADPGK MYLIP CALHM2 RPS19 SPON2 CMTM3 NET1 MMP11 HEXA GAS6 FN1 ACSL1 CXCL2

Column: 41467_2024_53908_MOESM4_ESM.xlsx-Figure_3-Unnamed_11
Genes (621): FTH1 PRSS12 GLIPR1 MEOX2 PXMP2 PROK1 PHLDA2 CPM F10 COL5A1 ITPRIP COL1A1 DNAJB1 CADM1 WNT10A IFIT3 MMP10 LTBP4 ZFAND2A RND3 CD34 CCN4 TCN2 COMP DUSP5 IRF1 TWIST1 PLAT PHLDA1 GABARAPL1 PELI1 CRABP1 UBD NAP1L3 TMEM132A F2RL1 HPCAL1 PLAAT4 SELENOM TPI1 DPT MX2 APOE TGM2 F13A1 COL16A1 MATN2 IL1B FCGRT COL18A1 IFI27L2 AQP1 APCDD1 NKD2 MMP27 CRIP1 PSMA6 TMEM140 EFHD1 CXCL9 COXFA4L2 SMIM3 PANX1 TUBB2A IVNS1ABP CRABP2 SPHK1 SFRP1 LRRC17 TMEM158 CYGB DYNLT1 NINJ1 RBPMS GSTP1 STAT1 CHGB ICAM1 PLAUR ELOB TAPBP TMEM176B CTSB SMOC2 CDH13 PLIN2 STMN2 ZFP36L2 TSPAN15 SLC22A4 RGS5 G0S2 IDO1 ECM2 IL15RA SDC4 LAMA2 DDIT4 CALM2 B3GNT2 FAM167A M6PR TCIRG1 P3H4 LDHA PTGDS GBP2 IGF1 SLC43A3 APOL3 PDGFRA SELENBP1 CXCL5 OLFM2 CREG1 SURF4 THY1 ANGPTL4 CHI3L1 KREMEN1 HLA-A MAFF MRC2 FOSL1 ELN NAMPT PLOD2 LPL BAMBI IL16 SLC39A14 SULF1 PKM SNRPB SUN1 RIPK2 ADAM33 TYMP PLPP3 ASPA PLXDC1 ZBTB20 NHSL2 COL11A1 PTPRK OSBPL1A PDLIM4 CIRBP THSD4 S100A4 RAB24 HSPA2 RTL8C IFI44L PPEF1 TNFAIP1 COL14A1 SLC7A7 PHLDB1 DUSP14 BMERB1 LPXN UCN2 BTN3A2 CA12 PREX2 STC1 CXCL6 HLA-C GAPDH FGL2 FHL2 PLPP1 TRIM21 PSME1 TNFRSF12A LTBP1 FRZB BBLN GBP3 TMEM176A TMT1A RSPO1 PLK2 GSN SERINC2 GPX8 ECM1 CCL13 LRIG3 TUBB4B MOXD1 PRR16 PSMA2 HLA-DPA1 PLAC9 MME BHLHE40 B2M LUC7L3 LRRN3 GRAMD1A TES CTSS HTRA1 COL7A1 IL6ST HMGN3 IGFBP4 CRYAB BMP1 FOXS1 SLIT3 SF3B1 IFI30 CMPK2 IL6 MYO1D PTGFRN FBLIM1 SLC2A5 MYLIP SERPING1 LGALS9 CD81 PDLIM3 HLA-E CILP HMCN1 SLAMF8 ETV7 TRIB1 MTUS1 TCF4 RGCC SLC44A1 TNIP1 OMD TIMP2 MCL1 FBLN2 SOD2 SPON1 PDGFD OAS2 CD68 CCDC80 PPA1 HLA-DRA IL18BP THYN1 EVA1A UQCRC1 CXCL11 NCOA7 SRP14 PFKP ALAS1 STEAP1 POSTN PSMB9 HMGB2 EXTL2 BST2 WFDC1 COX6C COX7A1 KCNIP3 PSME2 GLRX IFITM1 MLKL RAB32 FBN1 IGFBP2 RUNX2 C11orf96 SERTAD1 SMOX ERO1A S100A11 PEMT AMPD3 PGK1 APELA TPM2 OSMR CD74 FBLN5 TGFB1I1 CXCL10 ARID5A SPAG4 ADIRF IFITM3 OGN ISG20 CPE LTBP2 CXCL12 DCBLD1 PTN ETS2 HDAC1 FKBP7 ATF4 ZC3H12A HAPLN3 TGIF1 BPGM IL24 PFKFB4 CXCL8 GALNT16 HTRA3 MX1 FBXO32 MSX2 BNIP3L AKR1B1 PLTP TTC3 PCBP3 SH3BGRL HSD11B1 ANXA2 ERRFI1 TNFRSF19 GBP5 PSAP VAT1 CD9 CD82 GPR68 COL21A1 COL6A3 RPL15 TDO2 BDH2 CSF3 ASAH1 CALHM6 COTL1 DIO2 ROBO2 SOCS1 TNFAIP3 PTPN2 ITGBL1 VCAN KRTCAP2 PDLIM2 MFAP5 LIF HIF1A CCL5 PTHLH PMEPA1 DLK1 CNTN1 SUSD2 UPP1 CMKLR1 FGFR1 NTRK2 GSDMD GUCY1B1 SLC2A1 ZFP36L1 FHL1 ACSL1 SLC31A2 CSF2 VCAM1 PGRMC1 MXRA8 F3 MMP2 JAM2 SELENOW SIGMAR1 XAF1 PARP14 XIRP1 COXFA4L3 GREM1 HAPLN1 PLEKHH2 HLA-B GRAMD2B COPZ2 SLC29A1 SQOR SLC26A6 OAS1 LIMK2 LAMB3 MAGED1 RERG ADA COL1A2 GALNT15 DNAJA1 PRDX2 PPP1R15A TBX3 ENO1 DST SLC5A3 PDPN ADAMTS2 PTGES SLC1A5 UGCG MSANTD3 ITGA5 HS3ST3B1 APOL1 PCOLCE BMP8A P4HA1 ATP5IF1 GPC3 TMEM119 LIMCH1 CDX1 SPRY1 GPNMB MXRA5 PHC2 ARRDC2 CNDP2 LDB2 NPTX2 EPS8 BATF2 ATF3 IL11RA RHEBL1 CYBRD1 EGFL6 TWIST2 FAM20A LBH MARVELD1 RUFY3 PNP PFKFB3 CKS2 PRELP RSAD2 CAPN2 MT2A PPIF NDRG1 LRP1 CLIC1 TPM1 SGCD SELENOP OLFML2B PKIG CTSD PMAIP1 MFAP4 PYCR1 HEY1 PSMB10 MMP1 ISLR NEGR1 SGK1 TSC22D1 ALDOA CERCAM LRRFIP1 GSTO1 SH3D19 IL32 SMIM14 SLC16A3 EID1 SPARC DAPK3 CPXM2 MAP3K8 SPARCL1 PTGER4 RRAD EGFLAM RAB13 TNC CA9 COL6A2 IFI35 TUBA1C ACP5 STEAP2 TNFAIP6 PRXL2A PRELID1 APOD HSPA1B PNISR EPAS1 SAT1 DKK2 MAP1B GBP1 CXCL2 IL11 CFD GBP4 ETS1 APBA2 RECK AHNAK TREM1 HLA-DRB1 PSMB8 MSC AMT SLC1A3 ACTN1 COL6A1 CDH11 SCP2 PAM TAGLN2 GOLM1 NDUFB2 HSP90AA1 TPM4 OLFML3 MRPS6 SCARA5 OASL SLC7A8 DDR2 TNFRSF21 VEGFA CUTA RGS11 TAP1 GFPT2 IER3 MTFP1 CD40 GLT8D2 CST3 CCL20 FADS3 ID3 SLC40A1 NDRG2 NR2C1 MMP3 LAMB2 CHCHD10 ADAMTS4 VIT HSPA1A ETV4 IGFBP3 ADM SERF2 PEBP1 ANXA1 EMID1 SHISA5 SCG5 GRIA3 CCL3L1 HCK WARS1 CTDSPL TXNIP EDIL3 ITGB5 LAMC3 SLC25A37 S1PR3 CXCL3 ITGA11 CXCL14 PLD3 HLA-F AKR1C3 PLAU LAP3 FKBP9 RNF114 PODN XG RPL31 LRRC32 RCAN2 F2RL2 NFKBIA LRRC15 ARL6IP5 PIM2 CXXC5 EPSTI1 CARS1 IRF9 KCNE4 UBE2L6 TNFSF13B NFKBIZ GNG11 HCFC1R1 PLSCR1 CORIN DDX17 HLA-DRB5 C1orf198 ISG15 EIF4A3 SEMA5A RNASE4
